Paper: PMC11681404
Source: Rummagene, which extracts columns of genes from supplementary tables. Genes are given as human symbols even where the study used another organism, and not in the table's order.

Column: JAH3-13-e036544-s001.pdf-0-Unnamed_0
Genes (6): ACLY, CETP, HMGCR, LDLR, NPC1L1, PCSK9

Column: JAH3-13-e036544-s001.pdf-0-Nearest
Genes (10): CAVIN1, CETP, HMGCR, LDLR, NPC1L1, ODAD4, OGDH, PCSK9, RAB5C, SMARCA4
